Source: Rummagene, which extracts columns of genes from supplementary tables. Genes are given as human symbols even where the study used another organism, and not in the table's order.

Genes (6): C6orf47 PRB3 CLIC1 MSH5 BAG6 GPANK1
Column: sensors-24-02741.nxml-Table_5-Unnamed_0

Paper: PMC11085705
